Gene lists read by software from the paper's tables and supplementary files (Rummagene). Names were converted to human gene symbols, whatever the organism studied; row order is not kept.

Genes (49): ABL2, ADAM29, APC, ARID1B, ARID2, ATM, AXL, BCL2L11, BCR, BUB1, CD1E, CHD2, CTNNA3, DPYD, EGFR, EPHB1, ERBB3, FANCM, FLT1, HDAC9, JAK3, JUN, KDR, KEAP1, KMT2A, KRAS, LRIG1, LRP1B, MAML2, MCF2L, MDM2, MERTK, MET, MITF, MUC16, NOTCH3, NRG1, PIK3C2G, PIK3CB, PRKDC, RAD54L, RECQL, SDHB, SMAD4, STK11, TP53, TRIO, TYRO3, XRCC3
Column: sj-pdf-1-tam-10.1177_17588359241239293.pdf-0-Gene

Genes (49): AR, ATM, BCORL1, CDK6, EGFR, ERBB2, EZH2, FANCA, FANCG, FAT3, FAT4, FOXA1, FRS2, ITK, KAT6A, KMT2C, LRP1B, MAP2K4, MDM2, MED12, MSC, MUC16, MYBL1, MYC, NBN, NCOA2, NF1, NFKBIA, NKX2-1, POLB, PPP2R2A, PREX2, RAD51C, RASA1, RBM10, RHEB, RUNX1T1, SDHA, SHQ1, SLC34A2, SMARCA4, SOCS1, TERT, TFEB, TNFAIP3, TP53, TRIO, TSPAN31, TYRO3
Column: sj-pdf-1-tam-10.1177_17588359241239293.pdf-1-FOXP1

Genes (47): AKT3, AR, ARHGEF25, ARID1B, BCR, BRAF, CDK4, CDKN2A, CREB3L2, ECT2, EGFR, EPHB4, EZH2, FAM135B, FAT3, FLT3, FNDC3B, FOXL2, FRS2, GEN1, GLI1, HMGA2, KDM5A, KLHL6, LRP1, LRP2, LZTR1, MCF2L, MDM2, MECOM, MET, MTOR, MYC, NAB2, PDGFRA, PIK3CA, PIK3CB, PRKAR1A, PRKCI, ROCK2, RXRA, SIK1, SRGAP1, STAT6, TACSTD2, TP53, TSPAN31
Column: sj-pdf-1-tam-10.1177_17588359241239293.pdf-2-TAF1

Genes (51): ADGRA2, ARHGEF10, ARID1A, BCL2L11, BMX, CARD11, CCNB3, CCNE1, CD1B, CD1C, CDKN2A, CDKN2B, CHEK2, CTNNB1, DLC1, EGFR, EPHA2, EPHA5, EPHA7, ETV1, FAT3, FAT4, FGFR1, FOXA1, GREM1, H3C2, HCK, IKZF1, KDM6A, KMT2C, LIMK1, LRP1B, LRP2, MR1, MTOR, NF1, NFE2L2, NSD3, PAX5, PHOX2B, PIK3CB, PIK3CG, PIK3R1, PIM1, PRDM1, PRKACB, RIT1, SKP2, SOX2, STK11, TP53
Column: sj-pdf-1-tam-10.1177_17588359241239293.pdf-3-PTK2

Genes (51): ADGRA2, APC, ARHGEF25, BCORL1, CDK4, CIC, DNMT3A, EGFR, EPHA3, ERBB3, ETV5, EZH2, FAM135B, FGFR1, FOXP1, GLI1, GLI2, GTF2I, HDAC9, IDO1, IRF4, KAT6A, LCK, LRP1, LRP1B, MET, MITF, MLH1, NAB2, NCOR1, NF2, NOTCH4, NSD3, PBRM1, PIK3CD, PRKCI, PTK2, PTPRO, REL, RET, RHEB, RUNX1T1, SMARCA4, SPEN, STAT6, TET1, TNFAIP3, TP53, TSPAN31, VGLL3, ZNF703
Column: sj-pdf-1-tam-10.1177_17588359241239293.pdf-4-RBM10

Genes (17): AKT2, ASXL1, ATRX, BLK, CDKN1A, CIC, ERCC1, ERCC2, FANCD2, FGFR2, GRM3, MUC16, PIK3CA, PIK3CG, RELB, TP53, WEE1
Column: sj-pdf-1-tam-10.1177_17588359241239293.pdf-5-POLB

Paper: PMC10953105
